Source: Rummagene, which extracts columns of genes from supplementary tables. Genes are given as human symbols even where the study used another organism, and not in the table's order.

Genes (16): BDNF, CCL2, CCL5, CXCL10, GDNF, IGFBP1, IGFBP3, IL10, IL2, IL3, IL6, LIF, NTF3, PIGF, TIMP1, VEGFA
Column: pone.0059403.s004.doc-0-Cytokines
Caption: reach our goal, we performed a cytokine array able to detect 80 different cytokines (**Table S1**)  Cytokines Expression in Normal vs Preeclamptic PDMSCs Conditioned Media. (DOC)  Click here for additional data file

Genes (13): CCL13, CCL7, CCL8, CXCL1, CXCL13, CXCL9, EGF, IGF1, IL13, IL4, IL5, IL7, NTF4
Column: pone.0059403.s004.doc-0-Cytokines_2

Paper: PMC3602067
